Paper: PMC12455977 (part 1 of 7)
Gene lists read by software from the paper's tables and supplementary files (Rummagene). Names were converted to human gene symbols, whatever the organism studied; row order is not kept.

Column: jvi.00829-25-s0002.xlsx-Supplementary_Table_2C-Unnamed_2
Genes (2367): A2M AAMP AARS1 ABCB1 ABCB11 ABCB6 ABCC1 ABCC2 ABCC3 ABCC4 ABCC5 ABCE1 ABHD12 ABHD14B ABI1 ABRACL ABRAXAS2 ACAA1 ACAT1 ACAT2 ACBD3 ACE ACER1 ACLY ACO1 ACO2 ACOT1 ACOT7 ACP1 ACP2 ACTA2 ACTB ACTBL2 ACTG1 ACTN1 ACTN4 ACTR10 ACTR1A ACTR1B ACTR2 ACTR3 ACY1 ACYP1 ADA ADAM10 ADAM15 ADAM17 ADAM9 ADCY10 ADD1 ADD3 ADGRA2 ADGRE5 ADGRG1 ADGRL2 ADH5 ADK ADPGK ADPRS ADRM1 ADSL ADSS1 ADSS2 AFDN AFF1 AGFG1 AGL AGO1 AGO2 AGRN AGTRAP AHCY AHCYL1 AHCYL2 AHNAK AHNAK2 AHSA1 AIDA AIMP2 AK1 AKAP12 AKR1A1 AKR1B1 AKR1C3 AKR7A2 AKR7L ALAD ALB ALCAM ALDH16A1 ALDH1A1 ALDH1A2 ALDH1A3 ALDH3A1 ALDH7A1 ALDH9A1 ALDOA ALDOC ALPL ALYREF AMDHD2 AMPD2 ANK2 ANKH ANKRD13A ANKRD30BL ANKRD6 ANO10 ANO6 ANP32A ANP32B ANPEP ANTXR1 ANTXR2 ANXA1 ANXA11 ANXA13 ANXA2 ANXA3 ANXA4 ANXA5 ANXA6 ANXA7 AP1B1 AP1G1 AP1M1 AP1S1 AP1S2 AP2A1 AP2A2 AP2B1 AP2M1 AP2S1 AP3B1 AP3D1 AP3M1 AP3S1 AP4S1 APEH APEX1 APH1A API5 APMAP APOA1 APOE APP APRT AQP1 ARCN1 ARF1 ARF4 ARF5 ARF6 ARFGAP1 ARFGEF1 ARFGEF2 ARFIP1 ARFIP2 ARFRP1 ARG1 ARHGAP1 ARHGAP18 ARHGAP29 ARHGAP42 ARHGDIA ARL1 ARL3 ARL6IP1 ARL6IP5 ARL8A ARL8B ARPC1A ARPC1B ARPC2 ARPC3 ARPC4 ARPC5 ARPC5L ARSB ASAH1 ASCC1 ASL ASNS ASPH ASRGL1 ASS1 ATG3 ATIC ATL3 ATP11A ATP11B ATP11C ATP13A3 ATP1A1 ATP1A3 ATP1A4 ATP1B1 ATP1B3 ATP2A2 ATP2B1 ATP2B4 ATP2C1 ATP5F1A ATP5F1B ATP6AP1 ATP6AP2 ATP6V0A1 ATP6V0A2 ATP6V0C ATP6V0D1 ATP6V1A ATP6V1B1 ATP6V1B2 ATP6V1C1 ATP6V1D ATP6V1E1 ATP6V1G1 ATP6V1H ATP7A ATP8A1 ATP9A ATP9B ATXN10 B4GALT1 B4GALT4 B4GALT7 B4GAT1 BABAM2 BAG2 BAG3 BAG5 BAG6 BAIAP2 BASP1 BAX BCAM BCAP31 BCAT1 BCL2 BCL2L1 BDH2 BET1L BICD2 BID BIN1 BKGD BLMH BLVRA BLVRB BPGM BPNT1 BPNT2 BROX BSDC1 BSG BST1 BTF3L4 BTN2A1 BTN3A2 BUB3 BZW2 C11orf68 C17orf75 C1GALT1 C1GALT1C1 C2CD5 C5orf15 CA2 CAB39 CACFD1 CACNA2D1 CACYBP CALD1 CALHM2 CALHM5 CALM1 CALR CALU CAND1 CANT1 CANX CAP1 CAP2 CAPG CAPN1 CAPN2 CAPN5 CAPNS1 CAPNS2 CAPRIN1 CAPZA1 CAPZA2 CAPZB CARM1 CARS1 CASC3 CASK CASP3 CASP7 CAST CAT CAV1 CAV2 CAVIN1 CAVIN3 CBR1 CBR3 CC2D1A CC2D1B CCDC124 CCDC126 CCDC18 CCDC22 CCDC33 CCDC93 CCNY CCT2 CCT3 CCT4 CCT5 CCT6A CCT7 CCT8 CD109 CD151 CD200 CD248 CD276 CD2AP CD36 CD40 CD44 CD46 CD47 CD55 CD58 CD59 CD63 CD68 CD70 CD81 CD82 CD9 CD99 CD99L2 CDC37 CDC42 CDC50A CDC50B CDCP1 CDH11 CDH13 CDH17 CDH2 CDH6 CDHR2 CDIPT CDK6 CDV3 CEMIP2 CERT1 CETN2 CFDP1 CFL1 CFL2 CHMP1A CHMP1B CHMP2A CHMP2B CHMP3 CHMP4A CHMP4B CHMP5 CHMP6 CHORDC1 CHP1 CHRM2 CHST14 CIRBP CKAP4 CKAP5 CKB CLCN3 CLDN1 CLDN12 CLDND1 CLEC16A CLEC2B CLIC1 CLIC4 CLINT1 CLIP1 CLMP CLN3 CLPTM1L CLSTN1 CLTA CLTB CLTC CLTCL1 CLU CMBL CMPK1 CMTM3 CMTM6 CMTR1 CNBP CNDP2 CNIH4 CNN1 CNN2 CNN3 CNNM4 CNOT1 CNOT12 CNOT3 CNOT7 CNP CNRIP1 COASY COL1A1 COL4A1 COL4A2 COL6A1 COL6A3 COL7A1 COLEC12 COLGALT1 COMMD10 COMMD2 COMMD3 COMMD4 COMMD7 COMMD8 COMMD9 COMT COPA COPB1 COPB2 COPE COPG1 COPS2 COPS3 COPS4 COPS5 COPS6 COPS7A COPZ1 CORO1B CORO1C COTL1 CPD CPM CPNE1 CPNE2 CPNE3 CPNE7 CPNE8 CPPED1 CRABP2 CRIP2 CRK CRKL CRTAP CRYAB CRYZ CRYZL1 CS CSE1L CSK CSNK1A1 CSNK1A1L CSNK1D CSNK1G1 CSNK2A1 CSNK2A2 CSNK2B CSPG4 CSRP1 CSRP2 CSTB CSTF3 CTH CTNNA1 CTNNB1 CTNNBL1 CTNND1 CTPS1 CTSA CTSB CTSD CTSL CTTN CUL1 CUL2 CUL3 CUL4B CUL5 CUTA CXADR CXCL2 CYB561D2 CYB5B CYB5R2 CYB5R3 CYBRD1 CYCS CYFIP1 CYFIP2 CYGB CYRIB CYSTM1 CZIB DAB2 DAD1 DAG1 DAGLA DAGLB DARS1 DAZAP1 DBI DBN1 DBNL DCBLD1 DCBLD2 DCD DCPH1 DCPS DCTD DCTN1 DCTN2 DCTN3 DCTN4 DCUN1D1 DCXR DDAH1 DDAH2 DDB1 DDOST DDR2 DDX1 DDX17 DDX39B DDX3X DDX3Y DDX42 DDX5 DDX6 DEGS1 DENR DERA DERL1 DGKA DHRS7 DHX15 DHX36 DHX9 DIAPH1 DIP2B DLD DLEC1 DLG1 DNAJA1 DNAJA2 DNAJB1 DNAJB11 DNAJB2 DNAJB4 DNAJC13 DNAJC5 DNAJC7 DNAJC8 DNAJC9 DNASE1L1 DNM1L DNM2 DNPEP DNPH1 DOCK10 DOCK9 DOP1A DOP1B DPCD DPP3 DPP4 DPP7 DPP9 DPYD DPYSL2 DPYSL3 DPYSL4 DPYSL5 DRC10 DRG1 DSC1 DSG1 DSG2 DSP DSTN DTD1 DTYMK DUSP14 DUSP3 DUT DYNC1H1 DYNC1I2 DYNC1LI1 DYNC1LI2 DYSF EBP ECE1 ECHDC1 ECM1 ECPAS EDF1 EDIL3 EEA1 EEF1A2 EEF1B2 EEF1D EEF1G EEF2 EEPD1 EFCAB14 EFHD1 EFHD2 EFNB1 EFNB2 EFR3A EGFR EHD1 EHD2 EHD3 EHD4 EHHADH EIF1 EIF1AX EIF2B1 EIF2S1 EIF2S2 EIF2S3 EIF3A EIF3B EIF3C EIF3E EIF3F EIF3G EIF3H EIF3I EIF3J EIF3K EIF3L EIF3M EIF4A1 EIF4A2 EIF4A3 EIF4B EIF4E EIF4E2 EIF4G1 EIF4G2 EIF4H EIF5 EIF5A EIF6 ELAVL1 ELMO2 ELOB EMB EMC1 EMC7 EMD EMG1 EML2 EML6 EMP3 ENAH ENDOD1 ENG ENO1 ENO2 ENO3 ENOPH1 ENPP1 ENPP4 ENPP5 ENTPD1 ENTPD3 EPB41L1 EPB41L2 EPB41L3 EPCAM EPDR1 EPHA2 EPHB2 EPHX1 EPN3 EPRS1 EPS15 EPS15L1 EPS8 ERAP1 ERCC4 ERGIC1 ERGIC3 ERO1A ERP29 ERP44 ESD ESYT1 ESYT2 ETF1 EVA1A EVA1B EWSR1 EXOC2 EXOC3 EXOC4 EXOC5 EXOC6B EXOC7 EXOC8 EXOSC4 EZR F11R F3 FABP3 FABP5 FAF1 FAH FAHD1 FAM107B FAM114A1 FAM114A2 FAM177A1 FAM219B FAM234A FAM234B FAM3A FAM3C FAP FAR1 FARP1 FARSA FARSB FAS FASN FAT1 FAT4 FBLN1 FBXL20 FCGRT FDPS FERMT2 FEZ2 FH FHIP2A FHL1 FIBP FILIP1 FIS1 FKBP10 FKBP11 FKBP15 FKBP1A FKBP2 FKBP3 FKBP4 FKBP9 FLG2 FLII FLNA FLNB FLNC FLOT1 FLOT2 FLVCR1 FMNL3 FN1 FN3KRP FNBP1L FNTA FOLR1 FRYL FSCN1 FSTL1 FTH1 FTL FTO FUBP1 FUCA1 FUS FXYD2 FZD1 FZD2 FZD7 G3BP1 G3BP2 G6PD GAA GABARAPL2 GALE GALM GALNT1 GALNT2 GALNT5 GALNT7 GANAB GAPDH GARS1 GART GAS1 GATD1 GBA1 GBE1 GBF1 GBP1 GCLC GCLM GDE1 GDI1 GDI2 GET3 GET4 GFPT1 GFUS GGA3 GGCT GGPS1 GGT5 GGT7 GIPC1 GJA1 GLB1 GLB1L2 GLG1 GLIPR1 GLIPR2 GLMN GLMP GLO1 GLOD4 GLRX3 GLT8D1 GLT8D2 GLTP GLUD1 GLUL GMFB GMPPA GMPPB GMPR2 GMPS GNA11 GNA13 GNAI1 GNAI2 GNAI3 GNAO1 GNAQ GNAS GNB1 GNB1L GNB2 GNB4 GNG12 GNPDA1 GNPDA2 GNPNAT1 GNS GOLGA7 GOLGA7B GOLIM4 GOLM1 GOLM2 GOLPH3 GOLT1B GOSR1 GOT1 GOT2 GPC1 GPC4 GPI GPN1 GPNMB GPR107 GPR108 GPR176 GPRC5A GPRC5B GPRC5C GPS1 GPX4 GRB2 GRHPR GSDMA GSDMD GSDME GSK3A GSN GSPT1 GSR GSS GSTM2 GSTM3 GSTO1 GSTP1 GSTT1 GSTZ1 GUSB GYG1 GYPC GYS1 H1-8 H4C16 H6PD HACD3 HACD4 HACL2 HAGH HARS1 HCFC1 HCFC2 HDDC2 HDGF HDHD2 HEATR5A HEATR5B HEBP2 HECTD4 HEXA HEXB HFE HGS HGSNAT HIF1AN HINT1 HLA-A HLA-B HLA-C HLA-F HM13 HMBS HMGCS1 HMOX2 HNRNPA1 HNRNPA2B1 HNRNPA3 HNRNPAB HNRNPC HNRNPD HNRNPDL HNRNPF HNRNPH1 HNRNPK HNRNPM HNRNPR HOMER3 HOOK3 HPCAL1 HPRT1 HRAS HS1BP3 HS2ST1 HSD17B12 HSD17B4 HSP90AA1 HSP90AB1 HSP90B1 HSPA2 HSPA4 HSPA4L HSPA5 HSPA8 HSPA9 HSPB1 HSPBP1 HSPD1 HSPG2 HSPH1 HTT HUWE1 HYAL2 HYCC1 HYDIN HYOU1 IAH1 IARS1 ICAM1 ICAM5 ICOSLG IDE IDH1 IDI1 IER3IP1 IFI35 IFITM1 IFITM2 IFITM3 IFT25 IGBP1 IGF1R IGF2R IGFBP3 IGFBP6 IGFBP7 IGSF8 IKBIP ILF2 ILF3 ILK IMPA1 IMPDH2 INF2 INPP1 INPP5A INPPL1 IPO4 IPO5 IPO7 IPO9 IQGAP1 ISOC1 IST1 ISYNA1 ITFG1 ITGA1 ITGA11 ITGA2 ITGA3 ITGA4 ITGA5 ITGA6 ITGA8 ITGAV ITGB1 ITGB3 ITGB4 ITGB5 ITGB6 ITM2B ITPA JAM3 JTB JUP KARS1 KATNAL2 KCNH7 KCTD12 KDELR1 KDELR2 KDELR3 KHDRBS1 KHDRBS2 KHDRBS3 KHSRP KIAA0319L KIAA1549 KIAA2013 KIF2A KIF5B KIRREL1 KLC1 KLC2 KLC4 KPLCE KPNA3 KPNA4 KPNB1 KPRP KRT1 KRT10 KRT14 KRT16 KRT17 KRT2 KRT20 KRT25 KRT27 KRT3 KRT33A KRT35 KRT5 KRT6A KRT7 KRT71 KRT77 KRT78 KRT80 KRT83 KRT9 KTN1 KYAT3 KYNU L1CAM LACTB2 LAMA4 LAMB1 LAMC1 LAMP1 LAMP2 LAMTOR1 LAMTOR2 LAMTOR3 LAMTOR4 LANCL1 LANCL2 LAP3 LARS1 LASP1 LCP1 LDHA LDHB LDLR LENG1 LEPROT LGALS1 LGALS3 LGALS3BP LGMN LGSN LHFPL2 LIMA1 LIN7C LIPA LMAN1 LMAN2 LMAN2L LMBRD1 LMBRD2 LMCD1 LMNA LMNB2 LMO7 LNPEP LPAR1 LPP LRATD2 LRBA LRP1 LRP8 LRPAP1 LRRC15 LRRC32 LRRC40 LRRC57 LRRC59 LRRC8A LRRC8C LRRFIP1 LRRFIP2 LRRN4CL LSM2 LSM8 LSR LSS LTA4H LUZP1 LYN LYPD1 LZIC LZTFL1 M6PR MACF1 MAGOHB MAN2A1 MAN2B1 MANEA MANF MAP1B MAP1LC3A MAP4 MAPK1 MAPK15 MAPK3 MAPRE1 MAPRE3 MARCKS MARVELD1 MAT2A MAT2B MB21D2 MBLAC2 MBOAT7 MCAM MCM3 MCOLN1 MCTS1 MDH1 MDH2 ME1 MEAK7 MEGF9 MELTF MEMO1 METAP2 METTL9 MFGE8 MFSD1 MFSD12 MFSD6 MGAT1 MGAT2 MGAT5 MGLL MGST1 MGST2 MGST3 MIEN1 MIF MINK1 MINPP1 MITD1 MLEC MME MMP14 MMP2 MOB1A MOB1B MOGS MON2 MOXD1 MPDU1 MPRIP MPZL1 MRAS MRC2 MRGPRF MRI1 MSN MTAP MTDH MTHFD1 MTM1 MTMR6 MTMR9 MTREX MVD MVP MXRA8 MYADM MYCBP MYDGF MYG1 MYH10 MYH14 MYH9 MYL6 MYL6B MYL9 MYLK MYO1B MYO1C MYO1D MYO1E MYO5B MYO6 MYOF NAA25 NAA40 NACA NAGK NAGLU NAGPA NAMPT NANS NAP1L1 NAP1L4 NAPA NAPG NAPRT NARS1 NASP NAXE NCAM1 NCEH1 NCK1 NCK2 NCKAP1 NCLN NCS1 NCSTN NDE1 NDFIP1 NDRG1 NDRG3 NDUFAF4 NECAP1 NECAP2 NECTIN2 NECTIN3 NEDD4 NEDD4L NEGR1 NELFB NEXN NF2 NFASC NHERF1 NHERF2 NIBAN1 NIBAN2 NIF3L1 NIPSNAP3A NIT1 NIT2 NLE1 NLN NME1 NME2 NMI NMT1 NNMT NOL3 NONO NOTCH2 NPC1 NPC2 NPEPL1 NPEPPS NPLOC4 NPM1 NPR2 NPRL3 NPTN NQO1 NQO2 NRAS NRBP1 NRDC NRP1 NRP2 NSDHL NSFL1C NT5C2 NT5DC1 NT5E NUCB1 NUCB2 NUCLEOLIN NUDC NUDCD3 NUDT13 NUDT16 NUDT16L1 NUDT21 NUDT5 OAS3 OCLN OGA OGDH OLA1 ORAI1 OSBP OSBPL1A OSGEP OSTC OSTF1 OTUB1 OXSR1 OXTR P2RX4 P3H1 P4HA1 P4HB PA2G4 PABPC1 PABPC4 PACC1 PACS1 PACSIN2 PACSIN3 PAFAH1B1 PAFAH1B2 PAFAH1B3 PAG1 PAICS PAIP1 PAK2 PALLD PALM PALM2AKAP2 PALS1 PAM PANX1 PARK7 PARP12 PARP4 PARVA PATL1 PAWR PBDC1 PBLD PCBP1 PCBP2 PCK1 PCMT1 PCNA PCNX3 PCYOX1 PCYT1A PCYT2 PDAP1 PDCD10 PDCD1LG2 PDCD5 PDCD6 PDCD6IP PDCL3 PDE11A PDGFRB PDIA3 PDIA4 PDIA6 PDLIM1 PDLIM4 PDLIM5 PDLIM7 PDXK PEA15 PEBP1 PEDS1 PEF1 PEPD PERP PFAS PFDN2 PFDN4 PFKL PFKM PFKP PFN1 PGAM1 PGAP6 PGD PGK1 PGK2 PGLS PGM1 PGM2 PGM2L1 PGM3 PGP PGRMC1 PGRMC2 PHB1 PHB2 PHGDH PHLDB1 PHLDB2 PI4K2A PI4K2B PI4KA PICALM PIEZO1 PIGK PIN1 PIN4 PIP PIP4K2A PIP4P1 PIR PITPNA PITPNB PKLR PKM PKP3 PLAUR PLBD2 PLCB3 PLCB4 PLCD1 PLCD3 PLCG1 PLD3 PLEC PLEKHA5 PLEKHO2 PLIN3 PLOD1 PLOD3 PLP2 PLPBP PLPP1 PLPP2 PLPP3 PLS1 PLS3 PLSCR1 PLSCR3 PLSCR4 PLXDC2 PLXNA1 PLXNA2 PLXNB1 PLXNB2 PLXNC1 PLXND1 PMM2 PNP PNPO PODXL POLD1 POLR2G PON2 POR POTEF POTEJ PPA1 PPCS PPFIBP1 PPIA PPIB PPIC PPIL3 PPL PPM1B PPM1F PPM1H PPME1 PPP1CA PPP1CB PPP1CC PPP1R12A PPP1R18 PPP1R21 PPP1R7 PPP2CA PPP2CB PPP2R1A PPP2R2A PPP2R5A PPP2R5C PPP2R5D PPP2R5E PPP3CA PPP3CB PPP5C PPP6R3 PRAF2 PRCP PRDX1 PRDX2 PRDX3 PRDX4 PRDX5 PRDX6 PREP PREPL PRKAA1 PRKACA PRKAR1A PRKAR2A PRKCA PRKCSH PRMT1 PRMT5 PRNP PROCR PRPS2 PRPSAP1 PRPSAP2 PRRC1 PRSS3 PRSS8 PRXL2A PSAP PSAT1 PSEN1 PSMA1 PSMA2 PSMA3 PSMA4 PSMA5 PSMA6 PSMA7 PSMB1 PSMB2 PSMB3 PSMB4 PSMB5 PSMB6 PSMB7 PSMB8 PSMB9 PSMC3 PSMC5 PSMC6 PSMD1 PSMD11 PSMD12 PSMD13 PSMD14 PSMD2 PSMD3 PSMD4 PSMD5 PSMD6 PSMD7 PSMD8 PSMD9 PSME1 PSME2 PSME3 PSMG1 PSMG2 PSPC1 PSPH PTBP1 PTGFRN PTGR1 PTK2 PTK7 PTMA PTMS PTP4A1 PTP4A2 PTPA PTPN11 PTPN23 PTPRA PTPRG PTPRJ PTPRK PTPRM PTRH2 PTTG1IP PURA PVR PWP1 PXYLP1 PYCARD PYCR3 PYGB PYGL PYM1 PZP QARS1 QDPR QPRT QSOX2 RAB10 RAB11A RAB11B RAB12 RAB14 RAB18 RAB1A RAB1B RAB21 RAB22A RAB23 RAB27B RAB2A RAB2B RAB31 RAB32 RAB33B RAB34 RAB35 RAB3GAP1 RAB4A RAB4B RAB5A RAB5B RAB5C RAB6A RAB6B RAB6D RAB7A RAB8A RAB8B RAB9A RABAC1 RABEP1 RABGAP1 RABGEF1 RAC1 RACK1 RAD23A RAD23B RAE1 RAI14 RALA RALB RAN RANBP1 RANGAP1 RAP1A RAP1B RAP1GDS1 RAP2B RAP2C RARS1 RASA1 RASA3 RBBP4 RBKS RBM3 RBM8A RBP1 RBX1 RCC2 RCN1 RCN2 RCN3 RDX RECK REEP5 RELCH RER1 RET RETREG3 REXO2 RFNG RFTN1 RHEB RHOA RHOB RHOC RHOG RIC8A RILPL1 RNF11 RNF13 RNH1 RNPEP RO60 ROCK2 ROR2 RP2 RPL10A RPL11 RPL12 RPL18 RPL22 RPL27 RPL30 RPL6 RPLP0 RPLP1 RPLP2 RPN1 RPN2 RPRD1B RPS10 RPS12 RPS13 RPS14 RPS16 RPS17 RPS18 RPS19 RPS2 RPS20 RPS21 RPS24 RPS25 RPS28 RPS3 RPS3A RPS4X RPS5 RPS6 RPS7 RPS8 RPS9 RPSA RRAGB RRAS RRAS2 RSPRY1 RSU1 RTCB RTN3 RTN4 RTN4RL2 RTRAF RUVBL1 RUVBL2 RWDD1 S100A1 S100A10 S100A11 S100A13 S100A16 S100A2 S100A4 S100A6 S1PR2 SAE1 SAGE1 SAR1A SARNP SARS1 SASH1 SBDS SCAMP1 SCAMP2 SCAMP3 SCAMP4 SCARB1 SCARB2 SCFD1 SCIN SCRN1 SCRN2 SCYL1 SCYL2 SDC2 SDC4 SDCBP SDCBP2 SDF4 SEC11A SEC13 SEC22B SEC23A SEC23B SEC23IP SEC24A SEC24B SEC24C SEC24D SEC31A SEC61B SEC63 SELENBP1 SELENOI SEMA3G SEMA7A SEPHS1 SEPTIN11 SEPTIN2 SEPTIN6 SEPTIN7 SEPTIN8 SEPTIN9 SERBP1 SERINC1 SERPINA1 SERPINB1 SERPINB12 SERPINB13 SERPINB2 SERPINB5 SERPINB6 SERPINB8 SERPINB9 SERPINE1 SERPINE2 SERPINH1 SET SETD3 SETD7 SF1 SF3B3 SFN SFPQ SFT2D2 SFT2D3 SFXN1 SGCB SGCD SGCE SGMS1 SGTA SH3BGRL SH3BGRL3 SH3BP5L SH3GL1 SH3GLB1 SH3GLB2 SH3KBP1 SHC1 SHISA4 SHMT1 SHOC2 SIRPA SKIC8 SKP1 SLC11A2 SLC12A2 SLC12A4 SLC12A7 SLC12A9 SLC16A1 SLC16A2 SLC16A3 SLC16A7 SLC17A5 SLC18A3 SLC1A1 SLC1A3 SLC1A4 SLC1A5 SLC20A2 SLC22A15 SLC22A4 SLC25A3 SLC25A4 SLC25A5 SLC25A6 SLC26A2 SLC26A6 SLC29A1 SLC29A3 SLC2A1 SLC2A10 SLC2A13 SLC2A2 SLC2A3 SLC2A4 SLC2A6 SLC30A1 SLC30A7 SLC33A1 SLC35A1 SLC35A2 SLC35A5 SLC35B1 SLC35B2 SLC35C1 SLC35E2B SLC35F6 SLC35H1 SLC36A1 SLC36A4 SLC37A3 SLC38A1 SLC38A10 SLC38A12 SLC38A2 SLC38A7 SLC38A9 SLC39A1 SLC39A10 SLC39A14 SLC39A3 SLC39A6 SLC39A8 SLC3A2 SLC43A3 SLC44A1 SLC44A2 SLC46A1 SLC46A3 SLC49A4 SLC4A2 SLC4A4 SLC4A7 SLC50A1 SLC5A3 SLC5A6 SLC66A1 SLC6A6 SLC6A9 SLC75A1 SLC7A1 SLC7A5 SLC7A6 SLC8A1 SLC9A1 SLC9A6 SLC9A7 SLC9A8 SLC9D1 SLCO2A1 SLCO4A1 SLIT1 SLK SMAP1 SMPD3 SMS SMU1 SMYD5 SNAP23 SNAP29 SND1 SNF8 SNRPA1 SNRPD2 SNRPD3 SNRPE SNTB1 SNTB2 SNX1 SNX12 SNX18 SNX2 SNX3 SNX5 SNX6 SNX8 SNX9 SOAT1 SOD1 SORBS1 SORBS3 SORD SORT1 SPAG9 SPATA7 SPCS2 SPCS3 SPG21 SPICE1 SPNS1 SPNS2 SPPL2A SPR SPRY2 SPRYD7 SPTAN1 SPTBN1 SPTLC1 SQSTM1 SRC SRGAP1 SRM SRP14 SRP19 SRP9 SSB SSR1 SSR3 SSR4 SSRP1 ST13 ST3GAL1 ST3GAL4 STAB2 STAM STAM2 STAMBP STARD3NL STAT1 STEAP3 STIM1 STIMATE STIP1 STK10 STK24 STMN1 STOM STOML2 STRAP STRN STT3A STT3B STUB1 STX10 STX12 STX16 STX2 STX3 STX4 STX5 STX6 STX7 STX8 STXBP1 STXBP2 STXBP3 STXBP5 SUB1 SUGT1 SURF4 SUSD2 SV2A SVIP SWAP70 SYAP1 SYNCRIP SYNGR1 SYNGR2 SYP SYPL1 SYPL2 SYS1 SYT1 TAB1 TACSTD2 TAF15 TAGLN TAGLN2 TALDO1 TARS1 TATDN1 TBC1D13 TBC1D22A TBCA TBCD TCEA1 TCIRG1 TCP1 TECTA TENM3 TES TFG TFPI TFRC TGFB1I1 TGM1 TGM2 TGOLN2 THBS1 THOP1 THUMPD1 THY1 TIA1 TIAL1 TIGAR TIMP1 TIMP2 TIPRL TJP1 TKFC TKT TLN1 TLR3 TM2D2 TM9SF1 TM9SF2 TM9SF3 TM9SF4 TMBIM1 TMCO1 TMED1 TMED10 TMED2 TMED4 TMED5 TMED7 TMED9 TMEM106B TMEM109 TMEM119 TMEM123 TMEM127 TMEM134 TMEM138 TMEM165 TMEM167A TMEM168 TMEM179B TMEM181 TMEM184B TMEM184C TMEM192 TMEM205 TMEM219 TMEM222 TMEM230 TMEM243 TMEM259 TMEM267 TMEM33 TMEM43 TMEM47 TMEM50A TMEM50B TMEM51 TMEM63A TMEM63B TMEM67 TMEM87A TMEM87B TMEM94 TMEM97 TMPO TMSB10 TMSB4X TMTC3 TMX1 TMX2 TMX3 TMX4 TNFRSF10B TNFRSF12A TNFSF13B TNPO1 TOLLIP TOM1 TOM1L1 TOM1L2 TP53I3 TPBG TPCN2 TPD52 TPD52L2 TPI1 TPM1 TPM2 TPM3 TPM4 TPP1 TPP2 TPR TPRG1L TPT1 TRAP1 TRAPPC1 TRAPPC3 TRAPPC4 TRAPPC5 TRAPPC6B TRHDE TRIM25 TRIOBP TRIP10 TRNT1 TRPM4 TSG101 TSN TSNAX TSPAN10 TSPAN13 TSPAN14 TSPAN15 TSPAN3 TSPAN31 TSPAN4 TSPAN6 TSPAN8 TSPAN9 TTC1 TTC38 TTC39C TTC7A TTYH3 TUBA1A TUBA1B TUBB TUBB3 TUBB4A TUBB4B TUBB6 TWF1 TWF2 TXN TXNDC17 TXNDC5 TXNL1 TXNL4A TXNRD1 TYMP U2AF2 UAP1 UAP1L1 UBA1 UBAP2L UBE2G1 UBE2H UBE2K UBE2L3 UBE2M UBE2N UBE2V1 UBE2Z UBIAD1 UBLCP1 UBR4 UCHL1 UCHL3 UFC1 UFD1 UFM1 UGDH UGGT1 UGP2 UNC93B1 UPF1 UQCC2 UQCRC1 UQCRC2 UQCRFS1 UROD USO1 USP14 USP46 USP5 UTRN VAC14 VAMP2 VAMP3 VAMP4 VAMP5 VAMP7 VAMP8 VANGL1 VARS1 VASN VASP VAT1 VBP1 VCAN VCL VCP VDAC1 VDAC2 VDAC3 VGF VIM VIPAS39 VKORC1L1 VPS13C VPS26A VPS26B VPS26C VPS29 VPS33A VPS33B VPS35 VPS35L VPS36 VPS45 VPS4B VPS51 VSIR VTA1 VTI1A VTI1B VTN WARS1 WASF2 WASHC2C WASHC3 WASHC4 WASHC5 WDR1 WDR11 WDR13 WDR20 WDR45B WDR48 WDR73 WDR77 WFS1 WIPF1 WLS WWC2 XPNPEP1 XPO1 XPO6 XRCC6 YARS1 YBX1 YIF1A YIPF3 YIPF4 YIPF6 YKT6 YTHDF3 YWHAB YWHAE YWHAG YWHAH YWHAQ YWHAZ ZDHHC12 ZDHHC17 ZDHHC20 ZDHHC3 ZDHHC5 ZMPSTE24 ZYX
